Paper: PMC13717869
Gene lists read by software from the paper's tables and supplementary files (Rummagene). Names were converted to human gene symbols, whatever the organism studied; row order is not kept.

Column: v1.xml-Table_1-Gene
Genes (12): CTSB CTSL ERBB2 FCGR2A FCGR3A HLA-A HLA-B HLA-C HLA-E HLA-F HLA-G SLCO1B1
